Paper: PMC7131892 (part 140 of 222)
Gene lists read by software from the paper's tables and supplementary files (Rummagene). Names were converted to human gene symbols, whatever the organism studied; row order is not kept.

Column: NIHMS1554664-supplement-Sup_DataSet_4.xlsx-GO_PD_FB-Unnamed_332
Genes (9): ADORA2B, BMPER, DIABLO, HACD2, HSF1, MED27, SERPINB13, SUN1, ZFYVE19

Column: NIHMS1554664-supplement-Sup_DataSet_4.xlsx-GO_PD_FB-Unnamed_333
Genes (9): AKAP13, CDK5, GPER1, GSTM2, INKA2, NDEL1, PMF1, PRKN, PROS1

Column: NIHMS1554664-supplement-Sup_DataSet_4.xlsx-GO_PD_FB-Unnamed_334
Genes (9): HEXA, PLA2G1B, PLEKHA7, RAD51D, RPS27L, STYX, SYK, TMEM67, TONSL

Column: NIHMS1554664-supplement-Sup_DataSet_4.xlsx-GO_PD_FB-Unnamed_335
Genes (9): FOXH1, HSF1, L3MBTL1, PCLAF, PDGFD, RET, SPRED2, SULT1A4, WASHC5

Column: NIHMS1554664-supplement-Sup_DataSet_4.xlsx-GO_PD_FB-Unnamed_336
Genes (9): ACSM4, DEUP1, JCAD, MAML1, NDUFA13, NUDT21, PKIA, PLN, PSMD13

Column: NIHMS1554664-supplement-Sup_DataSet_4.xlsx-GO_PD_FB-Unnamed_337
Genes (9): FPR1, FRS2, LPA, MAPT, MYBL1, NCKAP5L, SKA3, SRSF2, TSTD1

Column: NIHMS1554664-supplement-Sup_DataSet_4.xlsx-GO_PD_FB-Unnamed_338
Genes (9): ALK, C2CD3, DNAAF2, GPX1, ILK, KIF18B, PPP1R14C, SERPINA11, ZNF653

Column: NIHMS1554664-supplement-Sup_DataSet_4.xlsx-GO_PD_FB-Unnamed_339
Genes (9): ABRAXAS2, CCDC88B, CCK, GSTA1, INSR, LRRTM3, MAPT, PHB1, TAF6L

Column: NIHMS1554664-supplement-Sup_DataSet_4.xlsx-GO_PD_FB-Unnamed_340
Genes (9): CDK5R2, CEP295, CRK, GMEB1, HOOK3, MAPK12, NFS1, PHACTR4, SIRT7

Column: NIHMS1554664-supplement-Sup_DataSet_4.xlsx-GO_PD_FB-Unnamed_341
Genes (9): CARD16, CEP57, FANCA, GSTA2, LPAR3, MPLKIP, NOD2, SERPINA5, WNT4

Column: NIHMS1554664-supplement-Sup_DataSet_4.xlsx-GO_PD_FB-Unnamed_342
Genes (9): AXIN2, HMGB1, HS3ST5, IGF2, MYSM1, NANOS2, PTEN, RACK1, WEE1

Column: NIHMS1554664-supplement-Sup_DataSet_4.xlsx-GO_PD_FB-Unnamed_343
Genes (9): CEP120, EEF1G, HDGFL3, MOS, SERPINF2, SLX4, SPINK9, SPOCK3, ZNF281

Column: NIHMS1554664-supplement-Sup_DataSet_4.xlsx-GO_PD_FB-Unnamed_344
Genes (9): ATF3, ATF5, CCDC68, CCL19, HTD2, LRRC3C, LRRK2, MAP4K2, SERPINA3

Column: NIHMS1554664-supplement-Sup_DataSet_4.xlsx-GO_PD_FB-Unnamed_345
Genes (9): ADAM9, CKS1B, MRTFA, NDEL1, RGS14, SERPINB4, SYCP2, TFB2M, THTPA

Column: NIHMS1554664-supplement-Sup_DataSet_4.xlsx-GO_PD_FB-Unnamed_346
Genes (8): BMERB1, CLIC4, DAPK1, MAP3K11, NEUROD1, NPNT, SERPINB5, XRCC2

Column: NIHMS1554664-supplement-Sup_DataSet_4.xlsx-GO_PD_FB-Unnamed_347
Genes (8): CCDC8, CEP43, PBXIP1, PCLAF, PIWIL2, SAA1, SEMA4C, SPINK14

Column: NIHMS1554664-supplement-Sup_DataSet_4.xlsx-GO_PD_FB-Unnamed_348
Genes (8): ARL2, CKAP2L, CSPG4, ELF3, LGALS9, PLK1, RAD54B, SRC

Column: NIHMS1554664-supplement-Sup_DataSet_4.xlsx-GO_PD_FB-Unnamed_349
Genes (8): EME2, FEV, LRRC45, MAP1A, MAP2K1, NEK5, SPINK13, TLR6

Column: NIHMS1554664-supplement-Sup_DataSet_4.xlsx-GO_PD_FB-Unnamed_350
Genes (8): DNM3, FZD4, GOLGA2, PPME1, ROR2, RYBP, SERPINA1, TAPT1

Column: NIHMS1554664-supplement-Sup_DataSet_4.xlsx-GO_PD_FB-Unnamed_351
Genes (8): CCNE2, CHD3, COL28A1, DNAAF19, EFNA1, HEYL, MAP3K5, MARCHF5

Column: NIHMS1554664-supplement-Sup_DataSet_4.xlsx-GO_PD_FB-Unnamed_352
Genes (8): ADRB2, CHAMP1, CHRNA7, CNTROB, FNIP1, KATNAL2, SERPINB2, SFMBT1

Column: NIHMS1554664-supplement-Sup_DataSet_4.xlsx-GO_PD_FB-Unnamed_353
Genes (8): FAM161A, GPR183, HMSD, NCKAP5L, OPA1, PITX2, SERPINB13, SFN

Column: NIHMS1554664-supplement-Sup_DataSet_4.xlsx-GO_PD_FB-Unnamed_354
Genes (8): CDK1, CDK5R1, DNAAF3, ELFN1, MBP, SAP30, SMC5, ZEB2

Column: NIHMS1554664-supplement-Sup_DataSet_4.xlsx-GO_PD_FB-Unnamed_355
Genes (8): CDK2AP2, DDRGK1, HAND2, INF2, PKHD1, ROBO1, SPINK8, TCIM

Column: NIHMS1554664-supplement-Sup_DataSet_4.xlsx-GO_PD_FB-Unnamed_356
Genes (8): ANKRA2, ASPH, BCL2L1, C2CD3, MUC20, MZT1, P2RY1, PINLYP

Column: NIHMS1554664-supplement-Sup_DataSet_4.xlsx-GO_PD_FB-Unnamed_357
Genes (8): APOC2, CITED2, CTNNB1, FZD8, LPA, MACROD2, MAP3K2, SPIRE2

Column: NIHMS1554664-supplement-Sup_DataSet_4.xlsx-GO_PD_FB-Unnamed_358
Genes (8): CR1, GBA1, GPR37L1, IL31RA, IQCB1, SYCE1L, UGT1A1, ULK4

Column: NIHMS1554664-supplement-Sup_DataSet_4.xlsx-GO_PD_FB-Unnamed_359
Genes (8): ADRA1B, CARD16, CCDC88B, DEFB114, LCMT1, MZT2A, TBX20, UGT1A8

Column: NIHMS1554664-supplement-Sup_DataSet_4.xlsx-GO_PD_FB-Unnamed_360
Genes (8): CDK1, HOOK3, MAP10, RACK1, SAP30L, SERPINB10, TNKS, UBE2N

Column: NIHMS1554664-supplement-Sup_DataSet_4.xlsx-GO_PD_FB-Unnamed_361
Genes (8): ERN1, MAP3K11, MTCL1, NUP62, SOX17, SPINK9, UBB, WFDC6

Column: NIHMS1554664-supplement-Sup_DataSet_4.xlsx-GO_PD_FB-Unnamed_362
Genes (8): ADORA2B, CEP120, HAP1, MED30, PTPN11, SERPINB4, UGT1A7, WEE2

Column: NIHMS1554664-supplement-Sup_DataSet_4.xlsx-GO_PD_FB-Unnamed_363
Genes (8): FIS1, KISS1, NAIP, NFIL3, NRXN1, ODAD2, PLK3, SERPINB5

Column: NIHMS1554664-supplement-Sup_DataSet_4.xlsx-GO_PD_FB-Unnamed_364
Genes (8): ADIPOQ, ATF5, CDH2, CEP19, FIS1, PHB2, PTTG2, ZHX1

Column: NIHMS1554664-supplement-Sup_DataSet_4.xlsx-GO_PD_FB-Unnamed_365
Genes (8): BBS1, F2R, GPR37, GTF2A1, RGS14, RNF212B, SERPINE3, SPINK13

Column: NIHMS1554664-supplement-Sup_DataSet_4.xlsx-GO_PD_FB-Unnamed_366
Genes (8): AKAP13, BRSK2, CAV3, CDX2, COL28A1, PINX1, PTK2, SYCE3

Column: NIHMS1554664-supplement-Sup_DataSet_4.xlsx-GO_PD_FB-Unnamed_367
Genes (7): CATSPERZ, CCDC8, CSF1R, DCTN2, FNIP1, FSHR, NSD1

Column: NIHMS1554664-supplement-Sup_DataSet_4.xlsx-GO_PD_FB-Unnamed_368
Genes (8): ANKRD2, BTBD18, CARD18, CHD3, CKAP5, EPGN, HMSD, PLA2G1B

Column: NIHMS1554664-supplement-Sup_DataSet_4.xlsx-GO_PD_FB-Unnamed_369
Genes (7): CAVIN3, CCDC85B, CNTROB, DAZAP2, E2F7, PDXP, SPINK8

Column: NIHMS1554664-supplement-Sup_DataSet_4.xlsx-GO_PD_FB-Unnamed_370
Genes (7): BRD7, GPX1, IQGAP3, MTFP1, PDCD6IP, PDGFD, SSNA1

Column: NIHMS1554664-supplement-Sup_DataSet_4.xlsx-GO_PD_FB-Unnamed_371
Genes (7): AQP1, COPS2, DUSP8, FPR2, GABARAP, PTTG2, RTTN

Column: NIHMS1554664-supplement-Sup_DataSet_4.xlsx-GO_PD_FB-Unnamed_372
Genes (7): CDK1, CENPS-CORT, CETN1, CIB1, FPR1, PCBD1, SERPINB10

Column: NIHMS1554664-supplement-Sup_DataSet_4.xlsx-GO_PD_FB-Unnamed_373
Genes (7): ALK, CHMP4A, DCLK2, HASPIN, HGS, TAF10, TNFRSF6B

Column: NIHMS1554664-supplement-Sup_DataSet_4.xlsx-GO_PD_FB-Unnamed_374
Genes (7): INS, INSR, MAPK11, PDE4DIP, PRKCB, TTLL6, WFDC6

Column: NIHMS1554664-supplement-Sup_DataSet_4.xlsx-GO_PD_FB-Unnamed_375
Genes (7): CHMP1B, NAB2, NAIP, PDE6G, PKHD1, PPP1R42, PRKCE

Column: NIHMS1554664-supplement-Sup_DataSet_4.xlsx-GO_PD_FB-Unnamed_376
Genes (6): GEN1, INKA1, KSR2, PDCD6, TPPP, YWHAB

Column: NIHMS1554664-supplement-Sup_DataSet_4.xlsx-GO_PD_FB-Unnamed_377
Genes (7): AIDA, AURKB, CD3D, LPAR3, MAP6, MEI4, PTTG2

Column: NIHMS1554664-supplement-Sup_DataSet_4.xlsx-GO_PD_FB-Unnamed_378
Genes (6): CCDC66, DNAI2, FGG, HEXIM1, NFKBID, SERPINE3

Column: NIHMS1554664-supplement-Sup_DataSet_4.xlsx-GO_PD_FB-Unnamed_379
Genes (6): FGA, HDAC3, LYN, PCGF5, RCOR2, SPRY4

Column: NIHMS1554664-supplement-Sup_DataSet_4.xlsx-GO_PD_FB-Unnamed_380
Genes (5): CFAP46, E4F1, FGB, GFRAL, NPM1

Column: NIHMS1554664-supplement-Sup_DataSet_4.xlsx-GO_PD_FB-Unnamed_381
Genes (6): CARD18, CTNNB1, IST1, P2RY6, PRKAR1B, RSPH9

Column: NIHMS1554664-supplement-Sup_DataSet_4.xlsx-GO_PD_FB-Unnamed_382
Genes (6): COA8, ERCC6L2, LRRK2, MOS, PTEN, SF1

Column: NIHMS1554664-supplement-Sup_DataSet_4.xlsx-GO_PD_FB-Unnamed_383
Genes (6): BLID, CCDC63, CCL11, CXCL17, EXOC7, HR

Column: NIHMS1554664-supplement-Sup_DataSet_4.xlsx-GO_PD_FB-Unnamed_384
Genes (5): CEP97, E2F6, INCA1, RASGRP1, TNKS

Column: NIHMS1554664-supplement-Sup_DataSet_4.xlsx-GO_PD_FB-Unnamed_385
Genes (6): ATF5, DAG1, GRIN2B, MOS, NDN, PTPN1

Column: NIHMS1554664-supplement-Sup_DataSet_4.xlsx-GO_PD_FB-Unnamed_386
Genes (5): CCL19, CNP, HOXB4, NF1, SIN3A

Column: NIHMS1554664-supplement-Sup_DataSet_4.xlsx-GO_PD_FB-Unnamed_387
Genes (5): LCK, LDB2, MYD88, PLK3, SERTAD1

Column: NIHMS1554664-supplement-Sup_DataSet_4.xlsx-GO_PD_FB-Unnamed_388
Genes (5): CEP19, CEP63, SH3RF3, SRC, ZFPM2

Column: NIHMS1554664-supplement-Sup_DataSet_4.xlsx-GO_PD_FB-Unnamed_389
Genes (5): BLM, BRSK2, CEP57L1, MAP3K11, VGLL2

Column: NIHMS1554664-supplement-Sup_DataSet_4.xlsx-GO_PD_FB-Unnamed_390
Genes (5): CEP135, RUVBL2, SAA1, TADA3, ZNF675

Column: NIHMS1554664-supplement-Sup_DataSet_4.xlsx-GO_PD_FB-Unnamed_391
Genes (5): CABCOCO1, DCTN2, HTT, SCAND1, ZNF622

Column: NIHMS1554664-supplement-Sup_DataSet_4.xlsx-GO_PD_FB-Unnamed_392
Genes (5): C5AR1, CKAP5, CSPG4, FBXL7, JUNB

Column: NIHMS1554664-supplement-Sup_DataSet_4.xlsx-GO_PD_FB-Unnamed_393
Genes (5): ASXL1, C1QTNF1, MAP3K5, PDE4B, TTLL11

Column: NIHMS1554664-supplement-Sup_DataSet_4.xlsx-GO_PD_FB-Unnamed_394
Genes (5): CDK5R1, CIB1, NEUROD2, PDGFA, TLR6

Column: NIHMS1554664-supplement-Sup_DataSet_4.xlsx-GO_PD_FB-Unnamed_395
Genes (5): ELANE, HSF1, LEP, WDR73, ZNF274

Column: NIHMS1554664-supplement-Sup_DataSet_4.xlsx-GO_PD_FB-Unnamed_396
Genes (5): ATF7IP, GEN1, HRAS, INKA2, RAD51D

Column: NIHMS1554664-supplement-Sup_DataSet_4.xlsx-GO_PD_FB-Unnamed_397
Genes (5): AURKB, DRG1, FZD4, HDAC3, LPAR1

Column: NIHMS1554664-supplement-Sup_DataSet_4.xlsx-GO_PD_FB-Unnamed_398
Genes (5): BICD2, DNHD1, SPRED2, TRAF6, UTF1

Column: NIHMS1554664-supplement-Sup_DataSet_4.xlsx-GO_PD_FB-Unnamed_399
Genes (5): CHRNA7, ID4, SEPTIN1, SPATC1, UVRAG

Column: NIHMS1554664-supplement-Sup_DataSet_4.xlsx-GO_PD_FB-Unnamed_400
Genes (5): HINFP, IFT140, MUC20, NTRK1, RCC1

Column: NIHMS1554664-supplement-Sup_DataSet_4.xlsx-GO_PD_FB-Unnamed_401
Genes (5): CCDC66, FZD8, HEPACAM2, KAT5, STK39

Column: NIHMS1554664-supplement-Sup_DataSet_4.xlsx-GO_PD_FB-Unnamed_402
Genes (5): CALM1, H2AX, JUN, MAP6D1, TADA2B

Column: NIHMS1554664-supplement-Sup_DataSet_4.xlsx-GO_PD_FB-Unnamed_403
Genes (5): FBF1, MAP3K3, MAPK15, SMARCC1, UBE2N

Column: NIHMS1554664-supplement-Sup_DataSet_4.xlsx-GO_PD_FB-Unnamed_404
Genes (5): ERBB4, IPO7, NPM1, SCAI, XRCC2

Column: NIHMS1554664-supplement-Sup_DataSet_4.xlsx-GO_PD_FB-Unnamed_405
Genes (5): ERN1, JUP, NUP62, RGPD4, SETD2

Column: NIHMS1554664-supplement-Sup_DataSet_4.xlsx-GO_PD_FB-Unnamed_406
Genes (5): CEP97, DYNC1H1, PTPN11, TCL1B, ZHX3

Column: NIHMS1554664-supplement-Sup_DataSet_4.xlsx-GO_PD_FB-Unnamed_407
Genes (5): ALOX12B, CTBP2, FES, ITGA1, SFI1

Column: NIHMS1554664-supplement-Sup_DataSet_4.xlsx-GO_PD_FB-Unnamed_408
Genes (5): CAV3, DDIT3, HYLS1, NRXN1, WEE2

Column: NIHMS1554664-supplement-Sup_DataSet_4.xlsx-GO_PD_FB-Unnamed_409
Genes (5): CCNL2, F2R, MED16, SKA2, UVRAG

Column: NIHMS1554664-supplement-Sup_DataSet_4.xlsx-GO_PD_FB-Unnamed_410
Genes (5): CCL13, CEP63, DRAP1, ITSN2, UBA52

Column: NIHMS1554664-supplement-Sup_DataSet_4.xlsx-GO_PD_FB-Unnamed_411
Genes (5): CALM1, ERCC6, NR2F1, RP1L1, SOX2

Column: NIHMS1554664-supplement-Sup_DataSet_4.xlsx-GO_PD_FB-Unnamed_412
Genes (5): CEP290, CHEK2, CSF1R, IRGM, RUVBL1

Column: NIHMS1554664-supplement-Sup_DataSet_4.xlsx-GO_PD_FB-Unnamed_413
Genes (5): BASP1, CNTN2, DCAF12, EPGN, TLR9

Column: NIHMS1554664-supplement-Sup_DataSet_4.xlsx-GO_PD_FB-Unnamed_414
Genes (5): EFNA5, KIAA0753, MIF, PLCB1, SOX11

Column: NIHMS1554664-supplement-Sup_DataSet_4.xlsx-GO_PD_FB-Unnamed_415
Genes (5): CIB1, CRIPTO, GAS6, IFT54, PAWR

Column: NIHMS1554664-supplement-Sup_DataSet_4.xlsx-GO_PD_FB-Unnamed_416
Genes (5): DCTN1, INPP5J, TGIF1, TIPE3, UBE2V1

Column: NIHMS1554664-supplement-Sup_DataSet_4.xlsx-GO_PD_FB-Unnamed_417
Genes (5): BICD2, CEBPA, IQGAP3, MZT1, NR2C2

Column: NIHMS1554664-supplement-Sup_DataSet_4.xlsx-GO_PD_FB-Unnamed_418
Genes (5): CFAP96, KIF18B, LYN, OLIG3, TBX1

Column: NIHMS1554664-supplement-Sup_DataSet_4.xlsx-GO_PD_FB-Unnamed_419
Genes (5): ADRA2C, GH1, MAP10, SAPCD2, TBL1XR1

Column: NIHMS1554664-supplement-Sup_DataSet_4.xlsx-GO_PD_FB-Unnamed_420
Genes (5): CIB1, JUN, NUP62, STRADA, TRDN

Column: NIHMS1554664-supplement-Sup_DataSet_4.xlsx-GO_PD_FB-Unnamed_421
Genes (5): CDK10, CEP43, KATNA1, S1PR2, SOX12

Column: NIHMS1554664-supplement-Sup_DataSet_4.xlsx-GO_PD_AB-intersection
Genes (186): ABCA7, ABCC8, ACER3, ACSM3, ACTB, AGK, AK2, ALDH3B1, ALKBH5, ALOX5, ALS2, AOC1, AP2B1, ARRDC3, ATP11B, ATP1A2, ATP8B1, ATP9A, BAD, BAG3, BAIAP2L1, BAIAP3, BCAT1, BMAL2, BRCA1, BRINP1, CASP10, CBFB, CCR2, CCR6, CD79B, CDC42, CDK13, CFLAR, CLDN18, CLN5, CNTN1, CREBBP, CST4, CTSA, CTSD, CYP26B1, DEPDC1B, DERA, DHX33, DICER1, DMC1, DPM1, DVL2, DYRK1A, E2F1, EDN1, EHD2, EIF2AK2, EIF4B, ENPP4, EPHA8, FBXL3, FGF20, FGR, FKBP6, FOLH1, FYN, GAB2, GAL, GCK, GCLC, GIPR, GNAS, HDAC9, HECW1, HGF, HSD17B6, HSPA5, HSPB6, IFNA6, IGSF9B, INSRR, ITCH, ITGA3, ITGAL, KAT8, KCNQ1, KDM1A, KDM2B, KDM7A, KMT2E, LFNG, LGMN, LIMA1, LMF1, LMO3, M6PR, MAD1L1, MAP4K4, MAPK1, MAPK14, MARK4, MARVELD3, MSH2, MTMR7, MUC5B, MVP, MYCBP2, NAALAD2, NFYA, NISCH, NME1-NME2, NOS2, NR1H4, NSF, NSUN2, NUCKS1, OSBPL3, OSBPL7, P2RX5, P2RX7, PAX2, PAX6, PDK2, PDK4, PI4K2B, PKD1, PLD1, PLXND1, POLA2, POLDIP2, POLR2J, POMT2, PON1, PPP1R12A, PRDM1, PRKAR2B, PROM1, PSMB1, RAB10, RAB27A, RALA, RALBP1, RBM5, REV3L, ROCK1, RSF1, SAMD4A, SARM1, SART3, SEMA3C, SETD1A, SF3B2, SLC11A1, SLC25A24, SLC39A14, SLC45A4, SLC4A11, SLC6A7, SLC7A2, SLC7A9, SNTA1, SOX8, SPAST, SPATA7, SPI1, SPRTN, SRCAP, STAB1, STX1B, SYNE2, SYT7, TAC1, TAS2R10, TBXA2R, TCP1, TFAP2B, TFPI, TNRC6C, TUBG2, TYROBP, UBA6, UPP2, UTP18, VCL, VPS41, YTHDC2, ZFYVE16, ZPBP, ZRANB1

Column: NIHMS1554664-supplement-Sup_DataSet_4.xlsx-GO_PD_AB-Unnamed_10
Genes (222): AAMDC, ABCA7, ABCB5, ABHD17B, ABL1, ACAA1, ACSM2B, ACTB, ADD2, AGO4, AGPS, AHSA1, AK6, ALDH3B1, ALKBH1, ANXA1, AP2B1, APOL1, ARF4, ARFRP1, ARL1, ASPM, ATF1, ATP11B, ATP1A2, ATXN3, ATXN7L3, AVP, BAG3, BAG4, BAIAP3, BIRC3, BIRC7, BRCA1, CASP8, CBFA2T2, CC2D2A, CCAR2, CD4, CD44, CD5L, CDC42, CERS5, CHMP3, CLASP1, CLCN7, CNTN1, CP, CPB2, CPXM1, CRLS1, CRY1, CTNS, CUL3, CX3CL1, CYBA, CYP26B1, DERA, DGCR8, DLG1, DMRT3, DNAJC11, DNM1L, DRD2, DVL2, EDN1, EFNA3, EFTUD2, EIF3E, EPN2, EPO, ERBB3, ERCC8, FBL, FBXL19, FBXL3, FGF20, FGF9, FKBP6, FMO3, FNDC5, FYN, GBA2, GCFC2, GCK, GFAP, GNPTAB, GOPC, GPR75, GPR87, H6PD, HDAC5, HDAC7, HEXB, HSD17B2, HYAL2, ICAM1, ID2, IFNA8, INSL4, ITGA2B, ITGA3, JAK2, KCNAB2, KCNQ1, KDM1A, KDM4A, KHK, KIF17, KIF1B, KMT2C, LFNG, LGMN, LTF, MAP3K9, MAP4K4, MAPK1, MAPK8IP1, MASP2, MATR3, MCCC1, MCM2, MCM9, MEOX1, METTL1, MSH2, MUSK, MYCBP2, MYLIP, MYO3A, MYOC, NDUFAF7, NISCH, NME8, NOS2, NPC1L1, NR1H4, NUBP2, NUCKS1, P2RX7, PAX2, PDK2, PDPK1, PHLPP2, PI3, PIGQ, PKD1, PLA2G3, PNKP, POLD1, POLR3B, PON1, PPP1R12A, PPP2R3A, PRKAR2B, PROM1, PRSS8, PSD, PSMA4, PTN, RAB27A, RAB29, RAB7A, RALA, RANGAP1, RAP1GAP, REV3L, RNF40, ROCK1, RORA, SELENOS, SEMA3C, SERPINE1, SETD1A, SF3A1, SIX4, SLC11A1, SLC25A13, SLC25A24, SLC25A3, SLC2A13, SLC30A3, SLC39A14, SLC45A4, SLC6A16, SNPH, SOX6, SPA17, SPAG9, SPPL2A, SRPK1, ST3GAL3, STARD3NL, STX1B, STX4, SYT7, TACC3, TAS2R10, TAS2R7, TEAD3, TFAP2B, TFAP2D, TFPI, TGFB1, TGFB2, THRAP3, TMEM176A, TNC, TNRC6A, TOX3, TPR, TSR3, TYMP, UNC13D, UPF1, USH1C, USP2, VIM, WDR37, WNK1, WNT16, ZRANB1

Column: NIHMS1554664-supplement-Sup_DataSet_4.xlsx-GO_PD_AB-Unnamed_11
Genes (241): AACS, AAK1, ABCA7, ACAA1, ACSM2B, ACTB, AGBL5, AGO4, AGPS, ALOX5, ANXA1, APOA5, ASB4, ATF1, ATG5, ATP1A2, ATP5F1D, ATP6V1B1, ATP8B1, ATP9A, AVP, BAG4, BAIAP2L1, BAIAP3, BCKDK, BID, BMP7, BRCA1, BST1, CA12, CALCRL, CAPG, CBFA2T2, CCNT2, CCRL2, CD38, CD74, CDC42, CDIPT, CHST4, CLCN3, CLCN6, CLDN18, CORO1A, CPA1, CREB3, CREBBP, CRTC1, CSK, CYBA, CYP24A1, DBF4B, DDX11, DGKQ, DLG1, DOC2A, DVL2, E2F7, ECE1, EFNA1, EIF3B, ELAVL1, ELOVL1, ENG, EPHA5, ETV2, FBXL3, FBXW4, FCER2, FGF21, FGFBP1, FKBP6, FLG, FLT4, FMO3, FSCN1, FYN, FZD3, GAL, GDE1, GFAP, GLI2, GOLPH3, GPC1, GPI, GPNMB, GRHL2, GSK3B, H6PD, HDAC10, HGF, HHATL, HIF1A, HMMR, HRC, HRG, HSD17B14, HSPA5, HSPB1, IBSP, IBTK, ID2, IFNA21, IL20RA, IL4R, IL6, IPO5, ITCH, ITGA2B, ITPKA, JMJD6, KAT8, KCNK2, KCNQ1, KCNQ2, KDM1A, KHK, KIF17, LIMA1, LUC7L, MAP2, MAPK1, MAPT, MARK4, MARVELD3, MATK, MCM10, MEIOB, METTL13, MMP25, MPG, MRPS35, MYCBP2, MYOC, NAPEPLD, NCOR1, NEDD4L, NME3, NOP58, NOS2, NR1H3, NR1H4, NSF, NTHL1, OVGP1, OXT, P2RX6, P2RX7, P2RY12, PAFAH1B1, PARK7, PAX2, PAX6, PDGFB, PFKM, PFN2, PICALM, PIGH, PIK3R2, PKN2, PLA2G3, PLA2G4C, PLEK, PLEKHA1, POLA2, POLD2, PPARD, PPP1R15A, PPP2R5A, PPP2R5C, PRDM1, PRDM6, PRKCH, PROM1, PRSS8, PSEN2, PSMC4, RAB23, RAB7A, RAPGEF1, RAPGEF2, RB1CC1, RC3H2, REEP2, RHBDF1, RHOA, RORA, S1PR4, SALL4, SARM1, SCARB2, SELENOS, SETD1A, SH3GL2, SHC1, SIX4, SLC13A1, SLC25A13, SLC25A17, SLC2A3, SLC44A1, SLC45A3, SLC4A11, SLC6A7, SMARCD3, SNAPC1, SNCA, SNPH, SNRPD3, SNTA1, SNX5, SOX9, SPATA22, SPRTN, ST8SIA2, STAU2, STX1B, STX4, SYT13, TAB2, TARBP1, TAS2R7, TAS2R9, TBX5, TFAP2B, TNRC6C, TNS1, TRPV5, TSPAN13, TULP3, UBE3C, UGGT2, USP28, UTP18, VAMP4, VIM, XPO1, XRCC1, YWHAH, ZBTB7B, ZFYVE16

Column: NIHMS1554664-supplement-Sup_DataSet_4.xlsx-GO_PD_AB-Unnamed_12
Genes (256): ABCB4, ABITRAM, ACAA1, ACSBG1, ADAM11, ADORA1, ANXA1, AP2S1, AP3M1, APOC3, ARHGAP27, ASB4, ATP11A, ATP11B, ATP6V1B1, ATP8B4, B4GALT1, BAZ1B, BCAT2, BMP7, BRD8, CAMK2G, CAPG, CAPZB, CASP8, CCAR2, CCDC88A, CCL1, CCL2, CCR2, CCR6, CD6, CDC42, CDHR5, CDK6, CDT1, CELF2, CERS2, CHPT1, CLDN18, COMT, CORO1A, CP, CRAMP1, CRY1, CSK, CTNS, CTSZ, CX3CL1, CYB5R3, CYBA, CYTH3, DGKQ, DHX33, DKK3, DLG1, DMC1, DYRK1A, E2F7, EED, EFNA1, EHD3, EIF4H, EPB41L3, EPHA1, EPHA3, ERCC8, EVX1, FARP2, FBXO6, FBXW11, FGF14, FGF20, FGFR1, FKBP1A, FMO1, FOXA1, FSTL3, FYN, GABARAPL2, GAL, GATA3, GCK, GFAP, GGA2, GOLPH3, HADHA, HDAC5, HIF1A, HIPK2, HKDC1, HNF4A, HRC, HSD3B7, HSP90AA1, ID2, IFNA5, IFNA6, IFT88, IL6, IMPG2, ISL1, ITCH, ITGAD, KANSL1, KAT8, KCNK2, KDM2B, KEAP1, KIFC3, KMT2E, LARS2, LCE2B, LCP2, LDLR, LGALS3, LONP2, LRRK2, LTF, MAPK1, MAPK14, MAPRE1, MAPT, MARCO, MARVELD3, MEIOC, MGST1, MPC1, MUC4, NAPEPLD, NCDN, NCOR1, NECAB3, NME4, NOS1, NR1H4, NR5A1, NSF, OGFOD2, OXT, P2RY12, P2RY6, P3H4, PACSIN2, PAX6, PDGFRB, PDPK1, PDPR, PEDS1-UBE2V1, PFKM, PFN2, PHF5A, PHPT1, PI4K2B, PIGC, PIK3C2A, PIK3R2, PKD1, PLA2G10, PLA2G2D, PLAUR, PLEK, PLEKHG6, POLD1, POLR3E, POMZP3, POR, PPEF2, PPP1R15A, PPP1R9B, PPP2R5B, PPP3CB, PPP5C, PRDM11, PRKAG2, PRKAR2B, PROM1, PTPRU, RAB10, RAB21, RAB29, RABEPK, RALA, RAP1GAP, RARB, RC3H2, REN, REST, RFFL, RHOA, RIOK2, RNF216, RNF40, ROCK1, RPGRIP1, RUNX3, SAMD4A, SELENOS, SFRP1, SLC11A1, SLC12A2, SLC1A3, SLC25A3, SLC25A36, SLC26A1, SLC26A4, SLC30A3, SLC37A4, SLC41A1, SLC46A2, SLC50A1, SLC67A1, SLC6A7, SLC7A9, SNAI2, SNAP47, SNCA, SNCB, SOAT1, SPPL2C, SRPK1, STK4, STUB1, SUN2, SYBU, SYT7, TARBP2, TAS2R3, TAS2R9, TELO2, TFAP2B, TGFB1, TGFB2, TIPIN, TMEM175, TNRC6A, TP53I3, TPR, TRIM21, TRMT11, TRPV5, TULP2, TULP3, TUT7, TXN2, TYMP, UBE2D1, UBXN1, UIMC1, UNG, USP36, VAMP3, WNT11, ZBTB7B, ZDHHC6, ZRANB1

Column: NIHMS1554664-supplement-Sup_DataSet_4.xlsx-GO_PD_AB-Unnamed_13
Genes (266): ABCC11, ACAP1, ACO2, ACP3, AK1, ALKBH5, AP1M1, AP3M1, APBA3, APOBEC1, ARF4, ARHGAP44, ARHGEF7, ASIC1, ASTL, ATP6V0A1, ATP6V1B1, ATP8B1, ATP8B3, ATXN3, AVP, BAG3, BCL3, BIRC3, BLZF1, BMP7, BRCA1, CACNA1H, CASR, CCDC92, CCL20, CCL26, CCR2, CD207, CD74, CDC42, CDT1, CERS5, CHRD, CLCN3, CLDN18, CLTCL1, CNOT2, CNTN2, COASY, CPQ, CRAT, CRY2, CSK, CTSK, CX3CL1, CXCR4, CYBA, DBF4B, DBNL, DCN, DDX11, DEGS1, DENR, DERL1, DGKG, DHH, DLX2, DNM3, DOC2A, DPEP1, DYRK1A, DYRK4, EFNA4, EHD3, EIF3A, EIF4B, EPB41L1, EPHB3, FAR2, FBXL5, FETUB, FNIP2, FSCN3, G6PC1, GABARAPL2, GALK2, GAPDHS, GFAP, GHRHR, GNAT2, GNPTAB, GPAM, GRIN3B, GSK3B, GSR, GTSE1, HAGH, HEBP1, HHAT, HIF1A, HINFP, HKDC1, HRC, HSD17B1, HSP90AB1, HSPA5, ICAM3, ID2, IFNA8, IFNW1, IP6K2, ITCH, ITGA2B, ITGA6, ITK, ITM2C, ITPKB, JARID2, KANSL1, KARS1, KCNAB2, KCNH4, KCNIP3, KCNK2, KDM7A, KLF5, KPNB1, LAMC3, LHX5, LIMA1, LRRK2, LTF, MAEL, MAIP1, MAP4, MAP4K4, MAPK1, MAPK10, MAPK14, MAPT, MARVELD1, MAVS, MECOM, METTL2A, MIB1, MSH6, MTOR, MYOC, NCALD, NEO1, NHERF1, NHERF2, NISCH, NOS1, NOTCH2, NPAS1, NPNT, NR1H3, NSUN2, NUP85, OSBPL3, OXTR, P2RX4, P2RX7, P2RY14, PAX6, PCYOX1, PDCD4, PDE6C, PDPK1, PHPT1, PICALM, PIK3R2, PKD1, PKD2, PLEKHM1, POLD3, PPP2R3A, PPP2R5B, PRDX6, PRKAR1A, PRKCI, PTGER3, PTGIS, PTGS2, RAB21, RAB2A, RAD18, RALBP1, RANGAP1, RANGRF, RARB, REV1, RNF40, ROS1, RPP38, RRP15, SCARB1, SCARB2, SF3A2, SFPQ, SFRP1, SFSWAP, SHC1, SIRT2, SIX4, SLC11A1, SLC17A6, SLC17A7, SLC1A2, SLC25A1, SLC25A3, SLC26A9, SLC27A6, SLC35F6, SLC38A7, SLC41A1, SLC60A1, SLC66A1, SLC6A4, SNCA, SNX16, SNX17, SPG11, SPTLC1, ST8SIA6, STAT1, STAT5A, STAU1, STK3, STK39, STMN4, STRAP, STX3, SUPV3L1, SYT7, TACC3, TAS2R3, TAS2R4, TCF7, TGFB2, TGFBR2, TGM7, TIMP2, TMEM214, TNFAIP3, TNFAIP6, TNFRSF1B, TOX4, TRAT1, TRPM5, TULP1, TYR, UBE2W, UCN, UPB1, USO1, USP13, VAMP4, VAX1, VIL1, VPS33A, WNT11, WNT2, WNT4, YY1, ZC3H7B, ZFYVE28, ZNF76, ZSWIM7

Column: NIHMS1554664-supplement-Sup_DataSet_4.xlsx-GO_PD_AB-Unnamed_14
Genes (255): ABI1, ACER3, ACOT8, ACSBG2, ADORA2A, ADRB1, AGO4, AK1, ALDH3A2, ALKBH1, ANO6, AP2M1, AP4E1, APOA1, ARF4, ARFGEF1, ARSA, ASCC3, ASPM, ATG5, ATP2B4, ATP6V1B1, ATXN3, AUH, B4GALT5, BAG4, BAX, BAZ1B, BCL10, BIN1, BLZF1, BRSK2, C6, CAD, CASR, CBL, CCAR2, CCR7, CDADC1, CDC42, CDC45, CDC6, CDKN1B, CEP89, CEPT1, CETP, CHD5, CLASP1, CLEC16A, CLTC, CLU, CPVL, CRHR1, CTNS, CYBA, CYLD, CYP46A1, DCN, DDX1, DGKQ, DICER1, DNAJA1, DNAJB6, DNM1, DNM1L, DOC2A, DPEP1, DTNBP1, EFNA4-EFNA3, EGLN1, EHD3, EIF4G1, ELAVL1, ENY2, EPB41L3, EPHA10, EPN2, EVX1, EYA1, EZR, FCER1G, FFAR3, FUT8, FYN, FZD3, G6PC3, GALK2, GALNTL5, GATA3, GBF1, GHRH, GNAI3, GNLY, GOPC, GSTZ1, GTF3C1, HCN2, HDAC9, HSD11B1, HSD17B1, IAPP, ICAM1, ID2, IFNA21, IFNE, IGF1, IGF2, IL4R, ILK, INPP5F, INS, IP6K2, ITPKB, JAM3, JPH4, KANSL1, KCNQ1, KDM4A, LBR, LCE3D, LFNG, LRRK2, LTBP1, MAPT, MEIOB, METTL1, MOXD1, MTOR, MYH10, MYLIP, NANOG, NCAN, NCOR1, NDST1, NFATC4, NHERF1, NLGN2, NME5, NOD2, NOP14, NR1H3, NRBP1, NRP1, NUCB1, NUCKS1, OPTN, OXT, P2RX2, P2RX7, P2RY12, PABPC1, PER1, PER2, PHF23, PHPT1, PICALM, PIK3CA, PIK3R2, PKD1, PLB1, PLD1, POLD3, PPARD, PPEF2, PPP1R9B, PPP2R1A, PPP2R2C, PPP2R3A, PPP3CB, PSD, PSEN1, PTH, PTN, RAB10, RAB27A, RAB34, RALBP1, RAP1GAP, RC3H2, RDH11, RIT2, RNF14, RNF144B, ROPN1B, RPLP0, RPP14, RPS27A, RUFY3, RUNX3, S100A7, SAMSN1, SDF2L1, SELE, SELENOS, SERP1, SETD1A, SF3B6, SGIP1, SIX4, SLC18A1, SLC1A1, SLC26A1, SLC2A13, SLC32A1, SLC35B3, SLC35H1, SLC41A1, SLC4A11, SMAP1, SNAP47, SNAPC1, SNCA, SNTA1, SOX6, SOX9, SPAST, SPG11, SPTLC2, SRD5A1, SREBF1, ST8SIA2, ST8SIA6, STX3, STX4, SYT7, TACR2, TARBP2, TAS2R4, TAS2R50, TBX6, TCF21, TFAP2B, TGFB1, TGFBR2, TGFBR3, THRB, TNC, TP53, TRAPPC6A, TRH, TRIM21, TRMT1, TRMT6, TRPM4, TRPV2, TULP3, UBA6, UFL1, UQCRC1, USP2, VAMP4, VAV3, XKR8, XRN1, ZRANB3

Column: NIHMS1554664-supplement-Sup_DataSet_4.xlsx-GO_PD_AB-Unnamed_15
Genes (251): ABCC2, ABI2, ACAD8, ACKR4, ACP5, ACR, ADAR, ADD2, ADORA2A, AEBP1, AFTPH, AGT, AHRR, AKAP8L, ALDH3A2, ANKLE1, APOBEC1, APOBEC2, ARPC2, ASXL2, B3GNT5, BAG4, BAX, BCAN, BIRC3, BLOC1S6, BMAL2, BRCA1, BRINP1, BTBD3, CACNA1H, CALCOCO1, CCDC88A, CDC25B, CDC42, CDON, CEACAM1, CEP170, CERS2, CLCA1, CLK1, CLP1, CMPK2, CNOT1, COQ5, CTSS, DCT, DENR, DICER1, DOC2A, DPEP1, DUT, EDN1, EFNA1, EFNA3, EFNA4, EHD3, ELK4, EYA1, F7, FCER2, FKBP1A, FKBP1B, FSTL3, FYN, GALNT11, GATA2, GEMIN2, GFAP, GHRL, GLI3, GMDS, GNAI2, GNAS, GNRH1, GOLPH3, GOPC, GPAM, GSK3B, HAMP, HAS1, HDAC5, HEXB, HGF, HSD17B4, HSD17B6, HSP90AB1, HSPA5, ID2, IFNA10, IFNA5, IFT88, IKBKB, IL36R, INS, INSR, IRAK3, JMJD6, JPH1, KCNIP2, KDM4C, KLF5, LDLR, LGALS3, LIF, LONP2, LRRK2, LTF, LTK, MACF1, MACROH2A1, MAL, MAP4K4, MAPK14, MARCHF6, MAVS, MDFI, MED24, METTL24, MTIF2, MTMR2, MYO7A, NAA30, NAGLU, NCK2, NDEL1, NEURL1, NHERF1, NOD2, NR2E1, NRP1, NUCKS1, NUMBL, OGDH, OPTN, P2RX2, P2RY12, P2RY6, PAX2, PDE6B, PDHX, PES1, PFKM, PGD, PGGT1B, PHF23, PHLPP2, PHPT1, PICALM, PIGV, PIK3CA, PIK3CD, PITPNM2, PKD2, PKP2, PLA2G2E, PLA2G7, PLD1, PLEKHG6, PNKP, POLD2, POLR2E, POMGNT1, PPP1CA, PPP1R12B, PPP1R9B, PPP2R2C, PPP3CB, PPP3CC, PRKCQ, PRMT5, PROM2, PROX1, PRSS37, PSMA4, RAB11FIP3, RAB26, RAB27A, RAB32, RAPGEF2, RBX1, RC3H2, REEP2, RFT1, RGS10, RIT2, RNF149, RPH3A, RREB1, RSF1, SARS1, SCP2, SCT, SDF2L1, SEH1L, SELENOI, SELPLG, SEZ6, SF3B1, SIRT2, SLC11A1, SLC1A3, SLC25A19, SLC25A24, SLC26A8, SLC26A9, SLC2A3, SLC2A8, SLC38A7, SLC45A3, SLC66A1, SLC7A9, SNAP47, SNCA, SNTA1, SNX17, SPRR3, SREBF1, STK25, STX1A, SUCLA2, SULT2B1, TAB1, TACR1, TAS2R13, TBC1D26, TCF7L2, TERB2, TGFB1, THOC1, TIMP2, TLCD3B, TMEM175, TNFRSF9, TRDMT1, TREM2, TRMT1, TRPV5, TSC1, TUBA1B, TUT7, UBE2L6, UBE2Q1, UBR2, UGGT1, USP33, VAV3, WNT11, YWHAG, ZFYVE28, ZNF675

Column: NIHMS1554664-supplement-Sup_DataSet_4.xlsx-GO_PD_AB-Unnamed_16
Genes (238): AAK1, ABCG1, ACAT2, ACMSD, ACTB, ADAR, AK7, AMFR, AP1B1, APBA1, APOBEC3A, APOBEC3F, ARFGEF2, ATP11A, ATP1A2, ATP6V1B1, BID, BLMH, BMAL1, CACNA1H, CAMK2G, CASR, CBFB, CCAR2, CCDC3, CCR1, CCR6, CD44, CD59, CD74, CDC42, CDS1, CEND1, CHRNA3, CNNM4, CNR1, CNTNAP1, CPNE6, CRAT, CREBRF, CSK, CTSB, CUL3, CXCR2, DCTD, DDX11, DEGS1, DICER1, DLX5, DNM3, DPEP1, DPF1, DPYSL2, DRD2, ECH1, EFNA1, EIF3H, EIF4B, EIF4H, ERBB3, ERP29, EXOC1, F12, FBL, FBN1, FBXO25, FGF20, FHIP1B, FLRT3, FOXP1, FZD6, G6PC2, GAB2, GCKR, GCNT4, GGA3, GLI3, GNAS, GNAT2, GOLPH3L, GPR17, GSTO2, HAND1, HES1, HGF, HIBCH, HIPK2, HMGCR, HRC, HSP90AB1, ICAM4, ID2, IFNA2, IFNW1, IL6, INHBA, INSR, KAT2B, KDM3A, KIF3B, KMT2C, LHX3, LHX6, LRRK2, LTBP1, LYVE1, MAPT, MCM3, MT3, MYO10, NALF1, NCF2, NGLY1, NOD2, NPFFR2, NR1H4, NSUN2, NUAK1, NUFIP1, OGG1, OSBPL8, P2RX7, P2RY12, P4HA2, PALM, PAPOLA, PAX2, PDPK1, PHLPP2, PIGB, PIK3CD, PITPNM3, PLD1, PLEK, PLS1, PNLIP, POC5, POLD2, POLR2F, PPARG, PPM1F, PPP1R15A, PPP2R5C, PPP6R3, PRDM1, PRELID1, PRKCH, PRKCSH, PROM2, PRTN3, PSEN2, PTGIS, PTGS2, RAB14, RAB29, RANBP9, RBM22, RBM4B, RC3H2, REST, RIPK2, RNF212, ROCK1, RPP25, RTN4R, RUFY3, SCARB1, SELENOS, SENP1, SERPINB1, SFRP1, SHOC2, SIX1, SLA2, SLC12A5, SLC17A6, SLC19A2, SLC1A3, SLC25A17, SLC26A8, SLC27A2, SLC2A5, SLC32A1, SLC35B3, SLC35D2, SLC37A2, SLC6A2, SLC9A8, SMARCAD1, SMO, SMPD1, SNAP23, SNCA, SNRPD2, SNU13, SNX1, SNX27, SOX6, SOX9, SP100, SPRR2D, SRD5A1, SREBF1, SRPK1, STK25, STX3, STX4, SUN1, SYT11, SYT13, SYT17, TACR1, TAS2R40, TGFB1, THRAP3, TP53, TRDMT1, TRMT1L, TSPAN13, TUBA1A, TULP1, UBAP2L, UBE2D1, UBE3C, UNC13D, USP2, USP28, VAV3, VCP, VPS33A, VRK2, WAPL, WNT4, XBP1, ZBTB1, ZBTB7B, ZFAND5, ZP2

Column: NIHMS1554664-supplement-Sup_DataSet_4.xlsx-GO_PD_AB-Unnamed_17
Genes (238): ABCC2, ABR, ACKR3, ACR, ACSBG1, ACSM2B, ACSS1, ACVR2A, ADAM15, ADAM2, ADGRA2, AK7, ALDH6A1, AP2A1, APOBEC3F, ARV1, ATG14, ATG5, ATP5PO, ATP6V0A1, AVPR1B, BAG4, BAIAP2L2, BCL10, BIN1, BIRC3, BIRC5, C14orf39, CABP7, CAD, CD160, CDC42, CDH15, CDK6, CDKL2, CEACAM1, CEP295, CERS2, CHRD, CNOT2, COQ8A, CORO1B, CORO1C, CPD, CSPP1, CTTN, CXCL10, CYLD, DAO, DAZL, DEGS2, DHX58, DKK3, DOC2A, DPAGT1, DYNLL1, DYRK1A, EDN1, EFNB2, EIF3M, EPHB1, ERLEC1, EXOC1, EZH2, FBXL2, FDFT1, FGF20, FGF21, FGF8, FGFR1, FOXP1, FSCN3, FYN, FZD2, GALNT11, GCK, GCM2, GNA15, GOLGA4, GOLPH3L, GORASP2, GREM1, GSDME, GTPBP1, HADHB, HAGHL, HCAR2, HDAC11, HKDC1, HRC, ICAM1, ICAM5, IFNA1, IFNE, IGSF9B, IL17A, INPP4A, INS, INSRR, IQCF1, JADE2, JAK2, KCNA1, KCNAB2, KDM3A, KDM3B, KIF17, LBX1, LGALS3, LRRK2, MAJIN, MAPK14, MARVELD1, METTL1, MICALL1, MINDY2, MYC, MYOC, NANS, NCALD, NCKAP1L, NF1, NFAT5, NME7, NOD1, NPPB, NR1H4, NTSR1, OGDH, P2RY12, PAM, PANK2, PER3, PHF23, PHLPP2, PIP, PLOD1, PLTP, POLE3, POLR3H, PPARD, PPP2R5C, PRDM1, PRKAR2A, PRKRA, PTEN, RAB10, RAB27A, RAB38, RABGEF1, RBM4, RFC5, RHOD, RHOQ, RNF149, RNF216, ROPN1B, RORC, RPA2, RPL3, RPS19, RTN4R, SAMD15, SDK2, SDR42E1, SELENOS, SERPINB1, SF1, SF3A1, SFRP1, SIX1, SLC17A7, SLC19A2, SLC22A17, SLC25A17, SLC25A24, SLC26A1, SLC30A9, SLC35B2, SLC35B3, SLC7A8, SLC7A9, SNAI1, SNCA, SNRPB, SNX1, SNX10, SOCS1, SOX9, SP100, SPAG5, SPATA7, ST8SIA6, STAB2, STIP1, STK39, STRN, SUFU, SYNE2, SYVN1, TAB2, TAS2R46, TBC1D26, TGFB1, TGFBR2, TGM4, TH, TIE1, TM9SF4, TMEM175, TNFRSF1B, TNIK, TNIP3, TOR1A, TP53I3, TRIM21, TRMT13, TRMT1L, TSPO, TUBGCP2, TUFM, TYR, TYRP1, UBE2V1, UBXN1, UFL1, UGGT1, VAMP8, VCL, VCP, WBP11, WDR35, WIF1, WIPI1, WNT9B, YTHDC2, ZMYND8, ZSWIM7
